Paper: PMC11190897
Source: Rummagene, which extracts columns of genes from supplementary tables. Genes are given as human symbols even where the study used another organism, and not in the table's order.

Column: jop-165-1592-s002.xlsx-Upregulated_p_0_0001-UC
Genes (413): HIF1A PITPNC1 TTYH3 DMBT1 STAC EHD4 SAA2-SAA4 TSPAN18 SOCS1 HGD TXNDC15 IL17A SAMD14 ABCC1 JSRP1 LAMC2 CLPTM1L P4HB OIT3 IL23A LRRC32 ST3GAL1 MAGED1 KDR ALDH1A2 RUNX1 ZFPM2 ADAMTS9 LAMP5 ARHGAP23 NLRP9 CLDN1 GRK6 BACE2 LYPD5 TMC6 MMRN2 CDC42EP2 NLRP2 ACP3 XBP1 S100A7 SLCO2A1 CEACAM6 COL9A2 WFS1 HEG1 TBXAS1 MICALL1 ITPRID1 CDV3 SIL1 CHST2 MTCL1 SEMA6B RASIP1 DENND2B LOC102723407 F2RL2 SLC39A13 DUOX1 GLG1 GRINA FAXDC2 APOL2 MCAM AKIRIN2 RNF145 DHH ELFN1 AZGP1 FURIN C1QTNF5 ARFGAP3 SHFL MMP7 AFAP1L1 TPRG1 DUOX2 CCDC88B WNT4 HERPUD1 CLDN12 FCRL5 MYO3B TXNDC11 ZC3H12A SEL1L3 PPP4R4 CCL11 C2CD4A CASP5 PCSK1 FAIM2 TMEM158 SAA4 IFNAR2 KCTD11 GRHL3 CCNO ASRGL1 MTNR1A CHPF AGTRAP EMID1 MUC1 TOR3A NSG1 LYN ROBO4 SPNS2 EGLN3 HDAC7 PDZK1IP1 CADM1 SRD5A3 SHH RPS6KA2 SLC7A5 PCDH12 RHBDL3 CASP10 LYSMD2 PNOC ICAM2 CPXM1 KLHL29 RAB43 ERLEC1 TENT5C TMEM165 SLC12A4 ANXA1 PKM UBE2QL1 SEC14L1 ACOXL RGCC CHST3 STXBP1 CBR3 MIXL1 SORD BMAL2 BAIAP2L1 BMP6 TMC5 SP5 CERCAM VSIG1 SHC1 XDH INHBB SLC7A1 ADM MMP10 DERL3 SRXN1 TPK1 B9D1 PPP2R5B MMP12 SACK1A CHPF2 CRIP2 PFKP VNN1 CDH5 PNMA6A ORAI2 FKBP9 CD276 NOS3 FEZ1 SHB FBXO6 CXCL3 VOPP1 FLT1 ISG20 PNMA1 RAMP2 SHF ADM2 CRMP1 TNIP3 GRIN2D ABCA12 STAT3 SHC2 SAA2 IL17REL CYP4X1 GALNT2 WFDC12 ADA2 AMOT EFEMP2 TTC9 LAX1 RNF19B C4BPB ELL2 NOS2 APLNR NOD2 SGMS1 ANO1 UNC13D SLC25A37 TPD52L2 ASPHD2 TPST2 ZBP1 MGAT1 MRTFA IL17F PF4 EPN2 PMEPA1 NECTIN4 SLC45A4 GNA12 AGT FUT8 SLC26A4 ERO1A DLGAP4 AGPAT4 FHL3 EXTL3 ALDH4A1 UBE2O TXNDC5 GPX2 BRD3OS ADAM9 KAZN PLEKHB1 BACE1 CFB PLA2G3 BHLHA15 FKBP11 DUSP7 STMN3 SOX18 CASP1 KLK11 PLSCR1 VWA1 TNFSF13 SLC16A3 SULF2 PRSS22 MZB1 AGRN C4BPA LARGE2 GALNT18 CCL24 TGM2 PLA2G4D TRIB2 SLC1A4 SEMA4B TFE3 KCNN3 ENKUR SDC3 BATF2 LIPG SLC6A14 PODXL CXCL1 NT5DC2 SLPI PPM1H TNFAIP1 JCHAIN LCN2 FLRT3 SMOX PLOD1 ADGRF1 TMEM184B SPAG4 ALDH3B2 LPCAT1 TEAD4 TMPRSS13 GJA5 B4GALT3 CPNE5 HP LOC102724971 SEMA4F STOM RNF183 PARVB KIAA0930 EGFL7 APOL1 CDCP1 KDELR3 NHERF2 PEA15 FCGBP QSOX1 LRG1 PI3 CFAP251 MYEOV GRHL1 DAP ENG ZG16B PCDHGC3 DOC2B IFT22 TMEM106A GLYATL1 POU2AF1 CXCL17 CDH3 BHLHE40 ROR2 SNPH CREB3L2 PLXNA1 MAPKAPK2 MAD2L2 GJA4 ASS1 TRAM2 KCND3 SAA1 TBC1D1 IL19 PIK3R3 ST3GAL2 MAGED2 GRB10 IL15RA CCM2L A1BG ARHGEF15 SSR4 CLEC14A IFFO2 INSC ARSB MDFI IGLL5 GNA15 SLIT1 HPSE NOMO2 CRTC3 KCNK6 HS3ST1 PPP4R1 RTEL1 SLC40A1 RASAL1 FHL2 GALNT10 PIM2 MATCAP2 NCDN UBTD1 PORCN ACVR1 SNCAIP HS6ST1 PTP4A3 CPZ KRT80 FICD PLVAP FAM167B ITGB6 C2CD4C CNN2 SBNO2 MEI1 TNFRSF6B ADGRG6 IFITM3 GMPR DUOXA2 VRTN STS RBPMS CD79A CREB3L1 SH2B2 SOD3 OLFM4 OTUB2 HK2 CHST12 SRPRA CAPN12 MUC4 SMO CEACAM5 DUSP10 HM13 SLC35C1 ACVRL1 EXOC3L2 STING1

Column: jop-165-1592-s002.xlsx-Upregulated_p_0_0001-CDN
Genes (382): HEYL ARHGEF15 CTSO AFAP1L1 TRAM2 SH3RF3 ANGPTL2 CLEC14A ZCCHC24 CHST15 SORCS2 ARHGAP31 JCAD SYDE1 IL18RAP CD274 NLRC4 SERPINF1 ACKR4 NPR1 PREX1 GPR4 TLL2 PTPRM CYTH4 BRD3OS IQSEC1 SNCAIP SMOC1 IGFBP7 CREB5 SEC14L1 SBSN ERFE KIF26B HCK HCAR3 RASIP1 DOCK4 SMTNL2 GPR155 HSD11B1 RPS6KA2 AMOTL1 LILRB4 SLC35G2 DCHS1 SELPLG LILRB1 MMP25 PDLIM7 SOX18 CD93 LILRB2 APOL1 SPI1 MCEMP1 PODXL TRPV4 CHST11 CCL18 AGPAT4 CD300A PDCD1LG2 ZBP1 CPZ CLEC4D PILRA COL4A2 CSMD2 ENG BMAL2 COL23A1 ARHGAP29 IL12RB1 ACVR1 P2RY14 IFNAR2 GBP2 TGM2 ALPL CD300E IL4I1 NRP1 KLHDC7B FFAR2 MMP9 GPX8 GPRC5B GGT5 ARHGAP23 EPAS1 FILIP1 ADAMTS2 TXNDC5 GRB10 COL18A1 FLT1 PIK3R3 CDH11 FAM124A TPK1 TNFRSF10C TBC1D1 RGS5 CXCR2 COL4A1 GIMAP8 LAMP3 ITGAX HEG1 BLVRA PPP1R18 FBN1 TMEM158 MZB1 CERCAM SGIP1 CMTM2 PLEK RGL1 RUNX1 CXCL11 RBMS1 MRGPRF CTSL GBP5 MNDA SLC25A37 IL12RB2 LATS2 FLRT3 C1S MXRA5 AQP9 CEACAM21 APOL6 TPP1 IFITM2 S1PR1 CD38 SLC11A1 APOL3 SIGLEC14 KIRREL1 FCGR1A TIE1 S100A9 NRP2 SH3PXD2B CCDC71L FCER1G F5 TMEM268 TMEM204 IGDCC4 HAPLN3 TRIB2 LTBP2 GNG11 ARG1 LDLRAD3 HTRA3 PDGFRB NOD2 SHC1 MSN CAVIN1 DSEL TLR8 ADGRE2 CACNA1C PTPRU MSC CLDN1 STAT4 NDP TSPAN4 ENTPD1 LOXL1 ROBO4 ZNFX1 STAT2 CSF3R MMRN2 TMTC1 VMO1 MRC2 APLNR DENND5A SNX20 TAL1 CACNA1E FYN ASAP1 RAB31 EHD2 DAPP1 LHFPL6 DUOX2 PTPRE TSPAN9 DSE ADAMTS6 AMPH FGR NLRP7 NOVA2 CST7 TSPAN18 DRAM1 CD99L2 ROBO1 CDH5 SP110 SLC31A2 ADGRE1 STOM FCGR3A SLAMF7 CXCL6 CYYR1 GBP1 CTSC RBPMS PIM2 HBB HIP1 MRAS ZNF503 IRAK2 RIPOR3 TIMP2 RHOJ IGFBP5 MMP14 MAGED4 S100A12 TNS1 NHSL2 ENPP2 PLAU PARVB LZTS1 PLVAP WWTR1 ACSL1 DYSF NXPE3 PLXND1 LMO4 TSHR IGSF6 MN1 NRROS CD68 TMEM132A TWIST2 PRSS23 TYMP GIMAP6 PDPN CSGALNACT1 APOL2 CSF2RB FAM20A CAMK1G KLHL5 TRNP1 ANK1 ADAM8 MCAM SAMD9L MSX2 OLFM4 NIBAN1 STEAP4 PTGES ITGA5 SPARCL1 COL5A3 CCR2 DIPK2B CFB HK3 LOC102724971 MYO1F NRCAM IL1RAP FLNA IRAK3 SIRPB1 TGFBI CCR1 BEAN1 PARP14 MMP8 VWF KCNJ15 STAT3 FPR1 HAVCR2 MFAP2 LRRC32 CCDC170 CD34 MMP2 CEMIP PTGIR C1R MIXL1 FNDC4 RNF149 NCF2 PTAFR SPON2 LDB2 LCP2 CCL11 TMEM255B SCARF1 NOTCH3 P3H1 OSMR RAMP2 ZNF521 LAX1 ABLIM3 ADAMTS5 CMKLR1 S100A8 GCKR ELMO2 FIBIN LRRC8C UBASH3B B2M ITPRIP MEOX1 GLT1D1 NUAK1 PRF1 CCDC3 DPYSL2 RASGRP4 HCAR2 NID1 SLCO2A1 MEFV COL15A1 IL3RA VNN2 CTSB CALHM5 GREB1 ADGRG3 JAM2 ARHGEF17 LRRK2 NFE2 PXDN AEBP1 GSDMC CTSH SHE PLEKHO2 KCTD11 ADGRF5 LYN RNF24 MR1 EGFL7 CHI3L1 ERG SPHK1 TLR4 IL2RA SDK1 KDR LILRA2 LILRB3 SAMHD1

Column: jop-165-1592-s002.xlsx-Upregulated_p_0_0001-CDT
Genes (299): KCNJ3 SPEG LAP3 GM2A CD68 GOLGA7B FLT3LG IRF1 TMIGD2 HCST CTSO BATF CX3CL1 CD3G TAP1 IL12RB1 BLNK PXDC1 MST1 CXCR6 MAN1C1 BTN3A3 EMB GALNT14 RASSF4 KRT2 TAP2 BTN3A2 ALDH1A1 VSIR RGS14 OLFM4 NCR3 EPSTI1 ETV7 LRRC27 HLA-DRA FLT4 ORMDL3 ACKR4 RFX5 C2 CNDP2 DENND5B CIITA SYNGR3 HOXC6 FZD9 CALHM6 FOLH1 PARP3 RNF182 UBD HSD3B7 CD5 TBX1 BIRC3 SAMHD1 HLA-DMB AKR1C4 DGKZ MAX CD8B FMO3 HLA-F SHFL APOL3 GZMM PLEKHS1 CCR6 MR1 HPS5 SLA2 HLA-DQB2 CA11 CPS1 SLC25A22 FAM168A PRSS1 KIF17 SPOCK2 SNN FGL2 TMEM140 OTC ALDH1A3 HLA-DQA2 HLA-A STAT5A APOL4 PTGDS CD74 GNS NCOR2 TIPE2 PLAAT4 CLCN1 PLAAT3 HLA-DOA TRAFD1 SDC3 CD247 NEURL3 GBP2 B2M STAT3 LZTS3 RTP4 CPVL MYH7 TYMP STX1B CELF4 CBR1 PLA2G2D DPYD CLDN5 CFB LMO4 VOPP1 STAT1 PML PARP9 SLC2A5 OSR2 HOXC9 ADAR RTN1 CLEC4M SUSD6 UNC5CL KIFC3 CIMAP1B PGM5 SERPINA1 SNURF ATP6V1B2 CD3D RMC1 TGFB1 BTN3A1 CCR5 TRIM50 SCPEP1 CTSH WNT10A NUB1 COL22A1 IL15RA GRIN2D FUT8 KCNJ10 GRINA GPR25 KLHDC7B GNG7 TBX3 SLA HLA-B BLVRA SLC15A3 SEC14L2 CEACAM21 DEFA6 PRKCH SLC25A48 MDK SULT1E1 GIMAP6 PHYHIPL DPEP3 UBE2L6 IL27RA BCL11B OGFR PLEKHO1 PIM1 SIRPG RAMP1 NLRP6 ZNF804A BTN2A2 REG3A TMEM229B CXCR3 PSMB9 NXF3 MYRFL C19orf12 FTL BST2 TIGD3 APOL2 TMEM92 TRIM69 SIGLEC7 ITGB7 ABCD1 TMPRSS15 CD6 CREB3L2 HOXC8 GATA3 CD7 SERPINF2 HLA-E SLC8A1 SLC6A6 SEMA3G APOL6 RENBP CD82 CD96 IGFLR1 C1QA CCDC92 FOXP3 CD3E SKAP1 ACO1 HLA-DRB1 ESRRG SFXN3 FAM3B THEMIS HABP2 CFI OXER1 REG3G GNPDA1 LYZ CYP2U1 GIMAP4 SOCS1 GIMAP7 NCALD MALRD1 IL32 FAM117A PI4K2A PIPOX CDR2L GIMAP5 CLDN2 MOCOS DOK2 KCNQ3 PLEKHF1 ATOX1 JAKMIP1 NUCB1 CD40 ADGRB2 ABTB3 SELPLG GIMAP2 CTNND2 ADPRH VAMP5 ABCA4 KRT72 TGM2 GBP4 PSMB8 FBXO6 SLC52A1 AKR1C3 SLC6A20 FBXO44 PSME1 IDO1 TTC39C HLA-DPB1 ILRUN DEPP1 TIFAB ADA2 ADGRG4 ADGRG7 DEFA5 RARRES1 SPNS3 MUC17 HLA-DPA1 PLA2G2A PHEX SLAMF8 ASPRV1 CD2 CASP1 GRAMD2A N4BP2L1 GRAMD1B PSME2 RMDN3 GIMAP1 LPL HLA-DMA SLC5A8

Column: jop-165-1592-s002.xlsx-Downregulated_p_0_0001-UC
Genes (140): EDIL3 MTMR11 ADGRA3 FKTN FMC1-LUC7L2 PAG1 KLHL12 CTPS2 MRRF ADGRV1 CTDSPL AGL BCLAF3 PLCE1 ZNF124 CRYZL1 ZNF525 TADA2A SRSF2 COX19 ZNF3 ZC3H14 ANKMY2 SIRT5 TUBGCP4 HNRNPA2B1 HMG20A NHEJ1 ARHGEF9 METTL2B ZRANB2 MBNL3 BMP2K ZNF432 SCML1 TARDBP LETMD1 ADD3 LYRM7 NIPAL1 ZNF738 LSM11 PTCD3 PAQR5 PIGU HNRNPH3 DPP10 NSUN3 FANCL BZW2 ZNF789 SUPV3L1 NEIL3 NCBP1 ARHGAP11B CKAP2 PSD3 CATSPER2 ZBTB8A CCL14 FOXJ3 PRPF38A PPFIBP2 MED28 MDH1 CPSF6 NSMCE4A MRPS5 CEP43 NDRG2 HNRNPA1 TRAK2 HPX CNST SNX5 RBMX LIAS HARS2 ARMC8 PPARGC1A ZNF471 OCLN HMGA2 CCDC174 SLC9A2 SRSF5 GMNN ABCB7 HMGB2 UBE4A ZNF326 CALCOCO2 ARGLU1 MAPDA ANP32A SNX30 ZNF608 ZDHHC23 MRPS22 LUC7L3 MRPL45 CHTOP C5orf63 FAM162A MAMDC2 MRPS25 ORC2 SLC39A2 AFG3L2 ZNF814 PTGDR FASTKD1 DQX1 ZNF816-ZNF321P MCOLN2 ZNF816 PATJ ZNF429 ZNF704 PLA2G12A PSME3IP1 KITLG ZFP3 ZNF273 EXPH5 IST1 NMT2 ZNF439 FBXO9 CNTNAP2 AKAP7 RAD52 MTERF2 UGT8 TBP ZNF91 GATAD1 IL17RB TMEM161B IP6K2

Column: jop-165-1592-s002.xlsx-Downregulated_p_0_0001-CDN
Genes (47): MRPS25 TUBGCP4 WARS2 MAPDA MRPS5 BUB3 ZNF816-ZNF321P MYB ZNF704 DPP10 CFTR ADGRA3 THG1L EXPH5 EFCAB11 PIGN PSME3IP1 PATJ BZW2 IL17RB RPUSD4 IMPDH2 CDCA7 SNX5 CTPS2 MED30 GMNN ZNF816 KIF15 HMGB2 ARHGEF9 TRABD2A SUPV3L1 SKP2 CTDSPL METTL2B HNRNPA1 STMN1 PTCD3 PAQR5 C5orf63 NEIL3 MRRF MRPL45 EDIL3 KIF22 MAPKAPK5

Column: jop-165-1592-s002.xlsx-Downregulated_p_0_0001-CDT
Genes (96): PTCD3 MPZL2 PLAGL1 PLCE1 GMNN SYTL2 SH2D7 ALS2CL AKAP7 LGR4 ZNF432 B3GALT1 CMTM4 ADGRA3 TRIT1 SUN1 USP53 TCTN3 ZDHHC13 STARD13 NXPE2 NDRG2 METTL2B KITLG ARHGAP8 FNIP2 FOCAD HMGA2 AVIL WARS2 SIRAL1 CHTOP PATJ HARS2 ZDHHC23 ZNF471 EFNA5 ATP13A4 FAXC SRGAP1 SLC44A1 ZNF816 SNX5 NXPE1 SPAG1 NXPE4 LRP6 SANBR FAM162A THG1L CTDSPL ZNF774 LSG1 SERTAD4 TTPA ERMP1 EDIL3 ENDOD1 UNC13B VPS8 CPM CASD1 CDKL1 SYTL4 PRKACB CFTR ATP8B1 NCBP1 MCOLN2 FSIP1 ZNF816-ZNF321P EEIG2 MYO5C PIGN DPP10 DAAM1 CYP4F11 FRYL SLC9A2 PDE3A RHBDL2 EXPH5 SUPV3L1 POLR3B C5orf63 FAM135B SAMD13 NEIL3 GAB1 MBOAT2 PDHB ADGRV1 COL4A6 GGH MCTP2 CLMN
